Paper: PMC10915820
Gene lists read by software from the paper's tables and supplementary files (Rummagene). Names were converted to human gene symbols, whatever the organism studied; row order is not kept.

Column: JCMM-28-e18137-s001.docx-0-GeneName
Genes (9): IL7, TP53, SOD2, ABCG1, GAPDH, KLF2, LIF, SOX6, KLF7
